Source: Rummagene, which extracts columns of genes from supplementary tables. Genes are given as human symbols even where the study used another organism, and not in the table's order.

Genes (47): ACOT2 BCAP31 C8orf58 CCDC39 CDC5L CEP350 CLCN5 CYP20A1 DCAF13 DDX6 DNAH17 ERI1 FAT1 GCN1 GON4L HELLS IL1RAP ILKAP KDM7A LMNB1 MBD5 NCAPD3 NUP188 RGS9 RIMBP3 RPS6KA3 RTKN RXFP1 RYR2 SENP5 SF3A1 SH3BP5 SORCS3 SYNGAP1 TANC1 TFCP2 TLK1 TLK2 TRIM38 TRPC4AP TTN UBXN2B UMPS UNC13C UTP20 ZBTB22 ZMYM1
Column: 41467_2018_4941_MOESM4_ESM.xlsx-Phopho_STY_Sites-Gene_names
Caption: the ΔN-TLK2-KD mutant. New phosphorylation sites were observed in our samples, especially in the **1**  Supplementary Data 1

Paper: PMC6023931
